Paper: PMC6609962
Gene lists read by software from the paper's tables and supplementary files (Rummagene). Names were converted to human gene symbols, whatever the organism studied; row order is not kept.

Column: DC181712SupplementaryData2.xlsx-Table_S1_A1C_variants_in_MR-Unnamed_5
Caption: Supplementary Tables
Genes (40): ABO, ADCY5, ARAP1, ATAD2B, ATP11A, ATXN2, BET1L, CDH3, CDKAL1, CDT1, CITED2, CNTN5, DGKB, ERAL1, FADS2, FAM234A, FN3KRP, FOXN2, FREM3, FTO, GAS6, H4C1, KL, KLF4, MTAP, MTNR1B, MYO9B, PDX1, PHB2, S1PR3, SENP1, SLC20A2, SLC2A2, SLC30A8, SPTA1, SYF2, SYN2, TCF7L2, TMPRSS6, USP4

Column: DC181712SupplementaryData2.xlsx-Table_S2_Hb_variants_in_MR-Unnamed_7
Caption: Supplementary Tables
Genes (18): ABO, AP3D1, ATP2B4, ATP5PO, CACNA1C, HBS1L, HK1, KIT, LIPC, NRG4, PGS1, PIEZO1, PRKAG2, PRKCE, SBF2, TRIM39-RPP21, TRIM58, VEGFA
